Gene lists read by software from the paper's tables and supplementary files (Rummagene). Names were converted to human gene symbols, whatever the organism studied; row order is not kept.

Genes (35): CCL2 CCR7 CD163 CD19 CD1C CD2 CD3D CD3E CD68 CD79A CD86 CD8A CD8B CEACAM8 CSF1R HLA-DPA1 HLA-DPB1 HLA-DQB1 HLA-DRA IL10 IRF5 ITGAM ITGAX KIR2DL1 KIR2DL3 KIR2DL4 KIR2DS4 KIR3DL1 KIR3DL2 KIR3DL3 MS4A4A NOS2 NRP1 PTGS2 VSIG4
Column: 432_2024_5950_MOESM10_ESM.docx-0-Gene_markers

Genes (31): BHLHE40 CCR7 CCR8 CD4 CD69 CX3CR1 CXCL13 CXCR3 CXCR6 DUSP4 FCGR3A FGFBP2 FOXP3 GZMA GZMK HAVCR2 IFNG IL2RA IL7R LAG3 LAYN MYADM SELL STAT1 STAT4 STAT5A STAT6 TBX21 TGFB1 TNF TNFRSF9
Column: 432_2024_5950_MOESM11_ESM.docx-0-Gene_markers

Paper: PMC11410850
